Paper: PMC10127407
Gene lists read by software from the paper's tables and supplementary files (Rummagene). Names were converted to human gene symbols, whatever the organism studied; row order is not kept.

Column: 12859_2023_5295_MOESM2_ESM.xlsx-GSE8056-Gene; 12859_2023_5295_MOESM2_ESM.xlsx-GSE28914-Gene; 12859_2023_5295_MOESM2_ESM.xlsx-GSE50425-Gene
Caption: For each dataset under consideration (GSE**2**)  Additional file 2. An excel table of gene expression data used in the model
Genes (58): OSMR MKI67 PLAUR DAB2 CXCR2 KIF20A CSF3 CCDC88A CD53 CCNA2 HCK PDPN COTL1 LILRB3 ADA KIT NFE2L3 CLEC4A SLC11A1 CREM HCLS1 CDCA8 ENDOU CSRP2 RECK NCAM1 MARCKSL1 SLC8A1 CCR1 C3AR1 CDC6 KIF4A ADAM8 CDK1 PDE4B ALDH1A1 SLC2A3 PLSCR1 EFHD1 CD72 PRC1 VSNL1 PHLDA1 RARRES2 TIMP1 GPSM3 LEPR MDK ITGB2 NCF4 BIRC5 EGF NCF2 CD14 COL5A2 NPL PVALB HSD11B1
